Paper: PMC4133740
Source: Rummagene, which extracts columns of genes from supplementary tables. Genes are given as human symbols even where the study used another organism, and not in the table's order.

Column: v1.xml-Table_2-Gene
Genes (10): CDH13 APC DAPK1 ADAMTS8 GSTP1 MGMT SOCS3 RASSF1 CDKN2A WIF1
